Paper: PMC8795284 (part 1 of 4)
Gene lists read by software from the paper's tables and supplementary files (Rummagene). Names were converted to human gene symbols, whatever the organism studied; row order is not kept.

Column: 41392_2022_882_MOESM13_ESM.xlsx-Sheet1-Gene_names
Caption: in the lung and 8134 sites in 3191 proteins in the liver (Supplementary Tables S10–**S12**)  Table S12
Genes (1726): CEP120 AAK1 ELMO2 ALDOC UBTF RPS6KC1 DLG5 ERBB2 RAB17 NCOA2 PCK2 HACE1 NFATC1 TRIO CARS1 RAB14 MIEF1 UBE2O KPNA3 SHROOM4 BNIP2 TMF1 ACSL3 CXorf38 PARK7 UIMC1 TLN1 PSD4 LSP1 BRD8 TRIM24 SLC38A10 CHD8 LSM12 ADD1 PABIR2 GID8 GLCE TMEM51 NUP160 MCMBP MLLT1 MLH1 ATP2B1 KDM2B RYBP PLA2G4A CALCRL NUFIP2 MAP2K2 ARPC1B ARHGAP31 NFIB PCDH12 CD163L1 DST SOBP BNIP3L PCM1 MDC1 RBM26 RLIM CA2 EPB41 EIF4ENIF1 HELZ WASF2 HBP1 BACH1 EXOSC5 SH3BP1 NGFR RRM2 DSP APRT PRPSAP1 RAB7A HNRNPH1 APBA1 SHE G3BP1 DPYSL2 FN1 GGA3 ZNF513 ITGA9 ABI3 WDR20 MAT2B UCKL1 ERCC6 PLEKHF2 MAP3K7 ZC3H14 CASP6 PHLDB1 BCL7C SLC16A1 KIAA0232 ZFHX3 PML TFIP11 PTPRA TNFAIP2 ASB9 CCDC88C CHD2 NELFB KANK1 ZC3H11A PHIP NEIL2 RIC8A FNBP1L ABL2 XRN2 HMG20A PIAS1 MLXIPL PHB2 SEC22B PIK3C2A TMEM11 ZKSCAN8 API5 ABLIM3 CTNNBL1 CASC3 VAT1 FNBP1 CLTA MXRA7 COX4I1 PTEN METTL14 ATG2A SUN2 DMXL1 PPP1R12A LASP1 TOMM22 PSMD11 EIF4B TRA2B MAT2A ANK3 ALDH1A1 NELFE CCDC86 TAF12 FHIP1B RPS3 ZNF687 ZNF639 PLEKHA5 PPP2R3A BIRC6 GATAD2B CEP70 MTMR10 NUMB CEBPZ CSTF3 SYTL4 C1orf21 STX5 NFATC3 ZNF609 DENND1A NCBP3 FMNL2 PSMD1 VAPA PDHA1 CSPP1 ABR ARHGAP25 MICALL2 KLF9 TMEM201 EFTUD2 SRP72 CHMP7 TMEM245 ASPSCR1 FNDC3B TCF20 SCP2 RHAG YAP1 ATF7 PPP1R18 ZKSCAN1 RBBP8 ADH5 C2CD5 C11orf96 STAT3 TRIM56 MAST4 DEPTOR TRIM28 AKAP1 PPHLN1 ILKAP ALS2 PPA2 FOSL2 CCAR1 CCDC102A RERE APBB1IP ATXN2L AFTPH GOLGA5 MTDH VCPIP1 CYBRD1 VIM RAPGEF6 ZNF830 WBP11 HIVEP3 NEK1 DNAJC5 MAPKAP1 VIPAS39 SLC4A2 TAGLN2 STK25 MAOA SLC16A7 ZHX1 MATR3 PSME2 SUMO1 HBB CWC25 HPS5 TRIP12 DDX10 DNMBP POLR1A VAV2 CALD1 HPCA AK3 PNKP FCHO2 SLC35A5 ARHGAP12 UCHL3 PRKAB2 CLIC1 CUL9 BRMS1L GPATCH1 ZNF652 TBC1D24 UHRF2 ACBD3 INF2 GLE1 PTDSS2 IFIT5 INVS TARS1 NSUN2 ATP5F1C SPTBN1 ATXN1L BOLA1 STK4 LMCD1 APOBR NOC2L KDM1A BCL2L2 RPRD1A CDC26 PTCH1 HSPA4 SLC43A2 LMOD1 CWF19L2 AKAP13 CYS1 RBM15 ARHGAP45 MLF2 RPS10 STX7 EIF4EBP2 SNTB1 IFFO1 DIDO1 YPEL5 IRF2BP2 EXPH5 SAR1A SOD1 SURF2 CDC42EP1 ZNF644 RPTOR ETV3 ULK1 USP9X INTS13 ERMAP CTIF ADNP AKT1S1 NCKIPSD NAGK EIF5 PAK4 PLCL1 LPIN2 PLEC MTFR1L ZBTB17 LEO1 TMOD3 MYBBP1A SMARCA4 POLR1F COPA MLLT6 CDC5L ZFC3H1 WWTR1 TSC22D3 BLTP3B MYL12A FGD3 PGK1 XRCC6 PWWP2B ADD2 XRCC1 CWC22 REEP4 H1-10 AKT2 MDH1 ATP10B MARCKSL1 RNF216 STON2 CDK14 TMPO RBM12B NAV2 FYN RB1 AFAP1L2 KLC4 ELAC2 CETN2 SKIC2 ALDH3A2 SF3B1 ZNF318 SURF6 EIF4G2 TLN2 AFDN MON2 TOR1AIP2 FOXN3 AKR7A3 PDLIM1 AGGF1 GPI SDAD1 CHAMP1 NGRN AIF1 NOP58 SPAG9 ERC1 MAGED2 SOS1 RAD23A PUM2 APOB KPNA4 ZNHIT6 ZNF638 GNL1 ANXA2 COG1 CCNL1 BLNK ITGA4 HELZ2 IRS2 DYNC1H1 HBZ PPP1R21 AKAP11 CD2AP BICD2 NUP153 CADM4 THOC5 PTOV1 GATAD2A PDLIM2 MNAT1 RPS6KA4 SECISBP2 AHCY ARHGAP35 HNF1B ZZEF1 SRSF7 STAB2 SEC23IP PRKAR2B ANKS1A TNIP1 SF1 COG4 MPST OXR1 MBD1 CCT8 C14orf93 NOL8 RHOC PRPSAP2 RAVER1 NCK1 AR ARHGAP17 IWS1 SPTB HAL PDHX DOK3 ZMYND8 PTH1R HDAC4 SLAIN2 PPP4R3A TRIM3 RAPGEF2 BLOC1S3 KMT2D SGTA SNTB2 TRA2A EXOC2 PRKD1 TAB1 NRBP2 BBX TTC7A DBN1 PIP4P1 CTNNA3 FDX1 TJAP1 MYLK IGFBP3 ATAD2B EHD3 HMGA1 TLE4 ATG13 KIAA1217 JCAD KHNYN UBR4 ARNT RBM10 HMBOX1 ASAP2 FKBP15 EMD TRMT1L OSBPL1A NMT2 ZNF512B SEPTIN8 LRRC47 CHCHD3 MAN2C1 PRKAA1 BRD2 HSPH1 BCL10 SYN2 PALM3 PNN SHTN1 CDH1 RIN1 TFG DENND6A WDR33 BAZ2A SRC SEC61B DCAF10 RALGAPA2 NUCKS1 NR2F6 GCFC2 FAM53B SUDS3 PECR MB NCKAP5 TRIM5 ZBTB20 ADAM17 MTA1 AKR1C1 UTRN MORC3 PPP1R7 ABCF1 MAP3K3 CDR2L SVIL TBC1D25 LARP4B DNMT1 PLEKHF1 PRRC2C TASOR2 PPP1R10 EIF3H CTPS2 IQSEC1 NF2 HSF1 CORO1B RRAGC DBT CCNL2 SEC16A JUN TBC1D5 HSPA5 OPHN1 CLASP2 KTN1 MCM3AP KIAA0753 IARS1 PRPF38A EARS2 MYOF GMPR2 SUGP1 LIG4 TCEA1 BECN1 ERLIN2 FAAP100 SNX3 DENND4A PRAM1 U2AF2 KANK2 SIPA1 ABCB10 KMT2A PCF11 SSX2IP GPX1 WDR44 FBXO4 SPDYA PPIL4 ARVCF TEX264 S100A6 PHRF1 BCL2L14 SREBF2 IFIH1 EIF2B5 JPH3 NAB2 CTR9 WWC2 SUPT5H NUCB1 TMEM176B DLST DBR1 CLNS1A DDA1 DCTN2 ZC3H13 FARP1 SCYL2 CLK3 ANK1 BMP2K CEBPB RBM12 COBLL1 TPPP PAPOLG ZHX3 PRCC TBC1D10A FTO EIF2AK3 SDC2 HECTD1 PGLYRP2 PYGO2 POM121 UBR5 SRCAP SNX2 POLA2 KHDRBS1 USP33 SUPT16H SAP30BP SLC9A1 CLMN GRIPAP1 UFD1 SMG7 RB1CC1 GNG5 RNPC3 CEP164 TEX2 PPP1R3D RMDN3 TSSC4 GUCY1A1 SCLY POLR1G ITPR2 ABL1 NUP88 GIGYF1 GIGYF2 PSMD4 YJU2B ERGIC3 NME2 VAPB APEH PRKDC VSIR POU2F3 DNM1 EFHD2 RIPOR1 SAFB BCR PUM1 PPP6R1 MAP2K4 DES PRKD2 ATF7IP SEC24B RBM33 SRSF11 TPRN SCFD1 RTF1 KLF13 TCP11L1 DOCK1 HNRNPD RHBDF2 PKP2 KIF13B MPZL1 TMBIM1 PDPK1 TACC2 MAP3K20 NADK2 ANKIB1 MISP SIRT2 MAP1A SNX27 PRP4K MCCC1 JUNB WDR59 NDUFB10 CHMP2B UNK COQ9 HDAC2 PTGR1 EVA1B PHF6 RCC1 CAVIN2 GAK TBX3 NRBP1 BAIAP2L1 BAG3 SEL1L SF3A1 RBM17 ZFP36L1 JPT1 ATP2A2 SUGT1 WAC TSC2 CCDC68 SORBS2 DEK HDAC3 TMEM47 SNIP1 SPATS2L RBM23 CLN6 NOL3 SCML1 CD2BP2 CLINT1 SUB1 SH3GL1 AMOTL2 PAPSS2 ATRX EPB41L1 PHPT1 HTATSF1 ZC3HC1 PEPD SLC20A2 STARD3NL EXOC1 M6PR CDC42EP4 FNDC3A CERT1 NEXN PITPNM1 ZNF646 LRP1 STARD8 SYAP1 MPP1 GTF3C1 FAF1 EHBP1 TRIM35 FBN1 SULT1C2 TOMM20 TXLNA SAV1 FKBP5 NUP205 CRK DEAF1 F11R SLC66A2 DYNC1I2 TJP3 PGM2 PRPF40B DSTN CLCC1 PPP1R2 CDS2 REPS2 GPR34 EPS15L1 ATP10D SAP130 BLOC1S5 PSIP1 LBR CDK7 SIN3B IL6ST RETREG3 BMPR2 SIK2 NEIL1 VIRMA TBC1D4 PIK3R1 MEF2A PAXBP1 EIF3G FOXP1 ZNF263 SH3D19 TAB3 SLC39A11 TFAM SLC41A3 APTX TBC1D9 PRDX6 BRWD1 ARHGEF15 UTP20 GTF2I CTNNA1 COL1A1 GPRASP2 PDXDC1 RTN4 IRF8 ZCCHC8 NRP1 ABLIM1 SEMA4B CSF1R PDLIM4 USP39 CDH11 ARHGAP26 LIFR SUPT6H MEPCE DCAF5 MIGA2 EXOC8 PLEKHO1 RASAL2 SERPINF2 CBX8 CEP43 BOP1 AUTS2 TRMT1 TFEB NQO1 DKC1 SH2B3 CBX3 POC5 AP3D1 KIDINS220 DCP1A RAB11FIP2 EPS15 DPYSL3 MIIP ADCY5 BCL9 SCARF1 RPL27 TNS1 TOP2B ABCA1 YBX1 SEC23A MAD1L1 MIA3 RAB11FIP5 BCKDK EPS8L2 CTTN CHD4 MAST3 MAP3K2 SPP2 CADPS2 ZFYVE26 VPS50 EGFR MPHOSPH8 SNAP23 EHD1 MRPS31 KIF1C ENOX2 AP1AR PDCD11 VPS37C STRN FIP1L1 ANKRD26 RER1 MAP1B RBM14 NDUFV3 LAYN SIK3 EEPD1 UBA1 STXBP3 AMOT PALMD TTC7B CIC SCAF8 CAAP1 MYO5B ARHGAP1 APPL1 NAA10 STRIP1 HOGA1 FTHL17 HSPB6 BAZ1B EPRS1 SAMHD1 RAF1 MAPK8IP3 ATP11C NME8 AHSG SND1 SH3KBP1 DFFA TMCC3 WRNIP1 PLCL2 TBL1Y QSOX2 SRRM1 CDC42BPB HOMER3 SLC33A1 WDR75 VPS4B DHX16 CRIP2 RSF1 CCDC88A MPDZ PPP2R5D HYCC2 IKBKG CASK ZNF22 SMN1 PIGR SERPINB6 DAPK2 LAP3 KLC1 TAX1BP1 HNRNPUL2 ENSA TLK1 ADAM10 KRTCAP3 FUNDC2 OPTN PYCR3 PRRC2A MTCH1 ANXA6 AP3B1 PEAK1 RABGAP1 EEF2K ERRFI1 STX12 MEN1 NAPA UBAP2L CCM2 GAB1 SYNPO2 AHCYL1 COG5 GRWD1 C5AR1 TRRAP SH3PXD2A PI4KB MTMR3 PGLS YTHDC1 CAVIN1 DYNC1LI2 EXOSC9 TPI1 TRIM2 ARHGEF1 RFX1 NEK9 ITSN2 N4BP1 PPM1J LRWD1 EIF4EBP1 ATE1 HNRNPU FAM135A ITSN1 CRAMP1 LRIG3 CEP170B ASAP1 SYNJ1 SRF XPO1 STIP1 MX1 TRPM7 CDK16 HDGFL2 PKNOX1 SELENBP1 EPAS1 MAP7D3 SEPTIN1 SBF1 UBAC1 SULT1C4 NCOR2 ARFGEF2 PALM2AKAP2 ZBTB46 HCLS1 EIF3J ARHGAP32 SPHK2 ZBTB1 OGA FLCN SYTL1 WWP2 ACAP2 GIPC1 TCEAL3 DENR PLEKHO2 FSCN1 SEMA6B DNAJC9 GP1BA TP53BP2 IRF2BPL PTPRN2 PRKACB TOMM70 GOLIM4 HNRNPF TMEM238 GLIPR2 NPAT SUCO MTA3 ZBED3 MEFV BICRAL ATP8A1 SKAP2 SLC7A8 CYBA HMGCS1 PTPRF TGM2 NCF2 IK ZC3H15 AMPD2 FBRSL1 AKAP8L SLC43A1 CAP1 LMNB2 MYCT1 ERO1A PKN2 HNRNPDL ANAPC2 DCP1B COPE MAP3K11 GPN1 C1orf198 STAT5A RNF20 HNRNPA1 NFIC ZMYM4 HYPK RICTOR INPP5D ZNF281 SERINC1 USP42 STARD13 ADAR REEP3 RING1 XAF1 EHMT2 SRPRB LAS1L NDRG1 BCAM DNAJC1 LSR SEC31A PTK2B TCEAL1 SIPA1L1 FLNC SYMPK TRIM21 PRKCD MECP2 WDTC1 TPM3 PDCD5 CERS2 ACIN1 INTS4 STK26 PURB ACSL4 SASH1 SYNJ2 PGM1 SRSF9 NCOA7 HNRNPA2B1 ZNF276 ZNF592 PPIP5K2 RPL24 PGM5 YEATS2 BCAR1 SNRNP70 ELF4 ZCCHC7 PLXNC1 CTNNB1 BRD1 SNRNP200 ATP1A1 HDGF CEP57 NDE1 SLC12A7 CDYL LRBA CREM FILIP1 NISCH DPM1 SMARCAL1 GRAP2 MORC2 ICE1 PHLDB2 SIRT6 OSBPL8 TNS3 ATXN2 FXR2 HYI NR2C2 LRCH1 MDH2 TAF6 EAF1 EEA1 RNPS1 RBM39 CEP68 EIF4G1 RPAP3 GZF1 LCP1 SSR3 SUPT20H ARHGAP21 FAM53A HIRIP3 MME CAVIN3 DDHD1 TPD52 C2CD2L RPUSD1 RANBP10 UPF3B ERG PPP1R11 NCF1 EIF2S2 KNG1 GOLGB1 SOX5 ARHGDIA DAXX SPEN BCLAF3 KRI1 CAD CCDC50 ARMCX3 SMTN PYGB PJA2 HEXIM2 TNXB PDCL SACK1H USP20 BLMH CANX RALGAPA1 RC3H2 FGA NPY1R RREB1 FERMT2 DYNC1LI1 SYNPO SRSF6 USP5 ZBTB48 DYRK1A PGM2L1 CMTM4 ELL EPS8 HDAC1 THOC1 NHERF1 CHGB ZFP91 AHCTF1 LZTS2 SF3B2 SLC9A7 CCDC97 UCK1 NUP107 RBBP6 BUD13 ESS2 ARHGDIB HEBP2 PER1 ERBIN SIN3A KPNA1 ATN1 DTD1 BCAS3 CGNL1 GORASP1 FAM53C PIK3AP1 PPP3CB PRKAR2A HSPB1 NCOA3 MYO18A UTP18 LRPAP1 HP1BP3 CAMKK2 MVP HNRNPM RPRD1B WDR91 CDC42BPA TGFB1I1 SYNM KRIT1 SCARF2 DLG1 STK11IP ZDHHC5 DOP1A CDK13 RAPGEF1 UNC13B PRKD3 CEP170 SUGP2 FAM110A FTSJ1 LYAR IGFBP5 MAP3K4 TNK1 PAICS ZNF275 DHX9 IFI16 SSB SH3BP5L RPL4 HRG KAT7 CCSAP MED1 BAP1 SIRT1 FOXJ2 YY1 PKM PLEKHG3 COPB2 GMPS TBC1D14 EP300 ATP13A3 PCYT1A SLTM NFATC2IP ZNF574 KIF1B USP8 STMN1 SCAF1 KANK4 BRAT1 H1-4 WDR77 BAG6 KMT2C MYCBP2 CHP1 PELP1 TNFAIP3 MINK1 NFIA ATF2 ZFR CBX5 ZRANB2 MSL3 GPATCH8 RAMAC TTYH3 BIN2 SETD2 ADARB1 YWHAE ARHGEF16 SEC62 SCRN2 MTA2 NUMBL PDS5B SLC4A4 PPFIA1 PHF2 SQOR RNH1 ESYT2 BCOR RGS14 OCIAD1 NCOR1 RPA1 OGFR BCLAF1 RAC1 ARAP3 EPN1 MTFR1 PHF10 VCP TAF6L ZNF326 R3HDM1 LYVE1 PITPNC1 SYNE2 SNX12 DOCK4 NRDC PKP4 PGM3 SULT1A2 SPECC1L SLK SLIRP PLXNB2 ENTR1 TRAPPC12 JUP DLG3 VIPR2 RNF11 NSFL1C SLC4A1 PPFIBP2 ZC3H18 RALGAPB CSTF2 PTS LRRK2 PLXDC2 ZBTB37 AFF4 NCOA1 PSEN1 MKNK1 ERF CEP63 VPS13C PPFIBP1 NOS3 EVA1A PRMT2IP NAF1 NFIX HIPK2 EML3 SRSF5 AKAP8 CDK12 SLX4 MYO1C MIB2 AATF MPHOSPH10 SNRPA1 PDE8A PARD3B KLF3 RNF213 ARID4B EVPL MAVS WAPL DTX2 PACSIN3 SCAF11 LIMA1 MLF1 ZC3HAV1 NSD1 DAPK1 LATS1 RASGRP2 GARRE1 PKN1 ASL CTNND1 SUFU ZFP36L2 RRBP1 NIBAN1 CAV1 BIN1 AIFM1 SFSWAP KIF5B TMEM115 TRIM33 TMEM87A PLCB2 CRABP2 GPHN EPN2 NR3C1 CLK2 RGCC HERC1 HSPA12B ARHGEF17 SPTAN1 CPNE1 SNX1 ZNF446 ALKBH5 CRTC2 EIF4G3 BCORL1 USP14 EVI5 TPR RPRD2 BCKDHA USP7 ITPRID2 ANO6 VDAC2 TJP2 PPP1R12C PHF3 TOR4A MYO9B IFIT1 RAB25 DBNL APOOL MTPN USP34 CTDP1 BRF1 STARD10 PLPP7 PAFAH1B2 SSRP1 USP47 GPSM3 RPS6KA1 ADRB2 USP16 SLC12A8 HDAC7 PLS3 RETREG2 GIT1 DENND5A GPAM APBA3 ZNF777 COG3 GPRC5C NAB1 CHD1 CNOT12 SMARCC1 TESK2 DNAJA1 IFT43 CENPA PCBP1 ETV6 JMJD1C NFRKB PTPN21 MED14 TNRC18 LIMCH1 ITPKB RPIA SASH3 BSG FOXO1 PWP2 CDK5RAP2 RAB10 PCNP TNIK STK3 SSH3 ZBTB10 HSPA8 PFKP WDR43 ACSS2 DDRGK1 PATL1 ACTR2 NEFM CEP128 WDR26 MSH6 CMTR1 MED13L CCAR2 PHKA2 GRK2 TMEM94 CAMK2D RAI14 LMNA POGZ PRPF3 MAPK1 TAF7 PER2 LUC7L2 FUBP1 FOXP4 AFAP1L1 EPG5 BAIAP2 NEDD4 ETS1 KDM2A GOLGA3 SMC3 CHD7 MS4A1 SPECC1 PARG CLK4 PPP1R9B FAM234A IL1RAP RNF123 PIEZO1 MRC2 SCRIB ANXA1 DGCR8 RALY ARMC10 MAP4K4 WIPF2 PCIF1 GBF1 ARID5B DNM3 ASCC2 MTMR14 DAAM2 TBKBP1 UNC93B1 ATP6V0A2 PLEKHA6 PTPN12 SORT1 RPS6KA3 DAG1 GNAS PAK2 PROX1 SAXO6 KDM5C MEF2D SCAMP3 NFYA ESYT1 PSMF1 SH3PXD2B RRAS DMD GAS2L1 MAP1S HMGXB4 FRMD8 CEBPD SEPTIN7 NCBP1 SRRT GTF3C2 PRKAB1 ERCC5 SDF4 STAT1 WIZ TRIM47 ACSL5 RUBCN TKT CREB1 FKBP3 CPEB4 FGD5 TOX4 BRAP RRP1B LIMD1 AK2 CARHSP1 SSH1 FAM227A RBM20 KIAA1143 DSG2 PROSER2 LARP1B CYB5R3 RABGAP1L RBSN PLCD1 FBL TAF9 DDT POMGNT1 MBIP PPIB TUT4 CKAP5 CDK18 WNK1 NOP2 MAPT PDAP1 DLC1 AKAP17A MED13 TCEA3 CLK1 CNOT6 SHROOM3 LARP7 ERMP1 NFIL3 CASKIN2 DBI USP15 SH2D4A THRAP3 TRIP11 PBXIP1 PDCL3 PBRM1 GOLGA2 EPN3 NPDC1 GAPVD1 GYS1 NUMA1 EIF3C NUCLEOLIN SLCO1B3 EIF2B2 CEP350 GOLM2 CDK17 NELFA NDRG2

Column: 41392_2022_882_MOESM14_ESM.xlsx-ttest-Gene_names
Caption: Figs. S5b–S5c. We found 1162 sites in 873 proteins in the lung (Supplementary Table **S13**)  Table S13
Genes (700): MARCKSL1 LTBP2 COPE AGAP1 CENPC IWS1 HSD17B12 ARHGEF15 L3MBTL3 PEX5 SLK PWWP2A NKTR EPS15L1 GLUD1 GPN1 SULT1C2 MTMR14 CLCC1 WDR70 PER1 REPS1 DENND3 SPEN ANK2 GIT1 AP1AR ATG9A SCAF1 PPP2R3A ITPR3 USP14 KNG1 KDM2B ITFG2 ARHGAP23 RAPGEF2 PALLD ZNF768 MAP1S HECTD1 NUP88 PKP2 ERC1 VCPIP1 MDC1 DBR1 PTPRA SUB1 TCOF1 PARG MAP3K2 TBX3 SHROOM3 CAT GTF3C2 TRAPPC8 NIBAN1 RTN4 SIRT6 KIAA0930 PARP12 TACC2 ATF7IP PRRC2B DLL4 ERBB2 IQSEC1 PHF3 MED1 APOA1 S100A8 DYNC1LI1 STARD13 PKM MEF2A DYNC1I2 FAM13A NECTIN1 CEP170 HNRNPU PRP4K NUCKS1 RPRD1A SUPT6H DBT SPATS2L GAB1 MORC3 DOCK9 RPS4Y2 XRCC6 ENSA PAK4 HIRIP3 CIC SAMHD1 PHACTR4 HDGFL2 CTNNB1 ARID4B NCKAP5 CYFIP1 SUMO1 SH3BP5L EPS8L2 NRBP1 LIMD1 CHD1 ARHGAP31 ACSL4 PRMT2IP CEP350 PGAM4 SOS1 CAVIN2 ITGA4 CALHM5 ALDH1A1 DENND4A VAPB APBA1 TAF7 CLK3 DPYSL2 SMARCC2 LEO1 BAG1 TPI1 PLXND1 SCEL ENOX2 TPM1 SLC66A2 ADAM10 PATJ TNRC18 NFIX MAP1A ZFP36L2 PHKA1 SGTB DACH1 DNM2 AKAP1 PTPRM CTNND1 NEIL2 DMXL1 TJP1 EIF3G ADGRL2 PHKA2 BCAS1 UBE2O PRKDC CGNL1 NCOR2 IFFO1 SNX1 SPHK2 GPATCH8 LMO7 H2BC18 YTHDC1 TPR MACO1 TNS2 LRRK2 MEAF6 MECP2 ARHGEF16 PPA2 LSP1 CHD3 PPP4R3A ESYT2 JCAD TMEM185B AQP4 GSE1 PAG1 ZNF521 SRSF9 MCOLN1 LRRN4CL HDAC7 HSPH1 EHBP1L1 MAGED2 ERCC6 RALGAPB DLG4 CDK12 PPP6R3 BECN1 KAT7 PSD4 ZMYM3 CDK11B HARS2 ARHGEF1 ATN1 BCAM TJP3 KMT2A CEP152 CAVIN1 MYRIP PGM1 SIPA1L1 GOLGB1 TBC1D5 VAMP3 SPAG9 SNX3 GTF3C4 CDC16 DSTN BCL7C CNOT12 TP53BP1 RBM15 SYNPO2 CDK7 MED13L PPIP5K2 RBM25 MAP2K4 SVIL UBL7 FCHSD2 ABLIM1 ARHGAP27 FLNC NUP214 GPCPD1 ARHGAP32 AMOTL2 HDAC2 TFAP4 PWP2 PRKAB1 LIMCH1 TOX2 SAC3D1 BRD2 AFAP1L1 DENND5A MCRS1 USP8 FGA RNF11 DNAJC9 NUMB ATRIP CCDC102A PHACTR1 MYH10 MS4A1 CARHSP1 TMEM94 XRCC5 EPN2 TCP1 NCKAP5L CNP PEA15 ARMCX3 APRT SYBU DMD GSTM1 SUCO RSF1 MAP4K4 ARHGEF6 SNTB2 SNX12 TRIM5 CD2AP MAD1L1 FAM131B DCLK1 ANAPC2 CWC22 CPSF3 VSIR PLCD1 CALU MYH9 SRRM1 C2CD2L SORBS1 SCARF2 NEDD4L ANK1 RPRD2 CASS4 MAP2 KANK1 INTS14 RPA1 TBC1D24 TGM2 RUBCN MIGA2 CHD6 TRAPPC12 PRAM1 SORBS3 PHC3 RETREG3 TSEN54 EIF2B5 CDC42BPG PLXNC1 RIPK4 POM121 PAPSS2 SSH2 MXRA7 PPP1R7 DST TRA2A PDPK1 CLIC1 CA2 PPIL4 NAGK CRTC1 CCNL1 TRA2B SPECC1L SREBF2 LMNA CASKIN2 STON2 RASA3 SPTBN1 KAT6A CDC42BPB WRNIP1 DNMBP ARHGEF2 SDK1 MAGI3 ZNF638 MAP3K6 HAUS8 GPR34 SLTM GCOM1 ACIN1 VGLL4 PHC1 TRIM35 LZTS2 ZNF503 TKT SNX2 SHANK2 HS1BP3 SND1 PARD3 AMFR KIAA1328 DHX16 OSBPL3 PLEKHA2 USP42 TRRAP HBB CALCRL MX1 MYO9B CSPP1 TRPS1 ODF2 DCK UIMC1 ZNF687 FASN SEC22B RBM33 EPB41L1 DCAF15 RAI1 NUCLEOLIN TADA3 CWC25 BICC1 SRCAP ANKIB1 IRF2BP2 G3BP1 KMT2D RIC8A KDM4B SRSF11 PHLDB2 FLNA ARHGEF17 TRIM24 MX2 PCDH7 MME SPTAN1 CDK5RAP2 WASF2 ZNF592 THRAP3 UGP2 TMCC3 SIGIRR TRIP12 SYNE2 EIF3C PHF2 TFEB PRKD2 KCNAB2 PFKP EVPL HSF1 NOTCH2 PRPF40A PLCB4 CRABP2 SACK1H AKAP13 HAL TACO1 FAM53C SUDS3 CD44 MIER1 RBM12 PRICKLE2 PJA2 ABLIM2 WDR33 SRSF5 BCL9 TRIM28 ZC3H13 MYCBP2 ZNF641 COXFA4 SCML1 NEO1 PALM2AKAP2 TMC6 NR2C2 NUP153 ANXA2 PGM2 SULT1A2 SAP130 OGA CHD4 GMDS SLC38A1 SPARCL1 SASH1 RYBP YWHAE TBC1D22A TMPO LRBA MTSS1 L3MBTL2 ALDH3A2 ALDOC TCF4 PHIP CASP6 PDE4D TAF6 MTFR1L CALD1 VAMP1 UBR4 PEAK1 EIF5B TOP2B NCOA3 ZNF397 BCLAF1 FRA10AC1 EPB41L2 SH3GL1 ESAM CLNS1A AFDN SYNPO RAF1 CLTA PRCC BUD13 TRIL CUL9 HSPB1 SPRYD3 NOL9 INPP5D STXBP3 GATAD2B EVA1B KRIT1 AFAP1L2 FGFR3 TOPORS PRKCA CHAMP1 ZNF276 WDR11 KIAA1217 DPYSL3 SAXO6 NCOA5 RBBP6 RICTOR DNAL1 TRIM21 PRRC2A AKAP12 TMCC2 WNK1 NOL3 RAD23A BCL6 DUSP16 RBCK1 DBN1 ARHGDIB GORASP1 CDK13 NGDN RPAP1 PML MAP1B DENND6A TRAPPC10 LUC7L2 UBA1 BCL11B MON2 MCCC1 ITPR2 PRRC2C TLN1 HNRNPH1 MPRIP MTA3 FMNL1 NAA10 EIF4G1 ACTN1 SEMA6A MISP VEPH1 KIF1B GPM6A VIM RREB1 TBC1D23 RBM10 BAIAP2 PDS5B PRKAB2 THOC1 HERC1 ZMYND8 IFIT1 SCAF11 BMPR2 CRY1 WDR20 UTP20 HMGB2 MTPN CEP170B KANK2 DLG3 AGER LMNB2 DENND4B PGK1 DBI STARD8 SORBS2 EHD1 FAT2 MAP3K1 GNAI2 ATP5F1C GPRC5C LIMA1 ARHGDIA COQ9 PLEKHF2 POLD3 CHCHD3 RALY NELFA NEUROG3 AHCTF1 NEK9 ERLIN2 EIF3H SIN3A RNPC3 EXOC8 BACH2 CCDC9 KTN1 SUPT5H SAFB STRIP1 PLCL1 KLC1 XAF1 SEC31A MAP3K3 PLEC FILIP1L PFKM ARMCX1 CHD2 HEXIM2 USP5 MPHOSPH8 ATG13 NUMA1 HIP1R MAP4K2 TOM1L1 NUP160 PKP4 CRIP2 ANKRD26 KPNA4 DSP RRP15 TLE2 SLF2 WDR44 APBB2 ABL2 GAS2L1 CEP43 RPS6KA4 MSN ZFP90 CLINT1 AK2 ZC3H18 PARD3B ATF2 AKNA DCHS1 HMGCS1 SUGP2 SF3A1 KDM5C PYCR3 GATA2 GUCY1A1 FBXL20 H1-4 TNS1 DGCR8 PCYT1B ABLIM3 ZNF318 MYO18A MDH1 SSBP3 CAPN1 MEPCE ADH5 VIRMA FBN1 CTNNBL1 RHOC IFIT5 HYPK EIF3B IQCE TRIM3 DOK3 MARCO ATRX LARP1 BCL2L14 NCKIPSD BAG3 PGM5 UBE2H

Column: 41392_2022_882_MOESM15_ESM.xlsx-ttest-Gene_names
Caption: Supplementary Fig. S5d and 960 sites in 712 proteins in the liver (Supplementary Table **S14**)  Table S14
Genes (578): CAST CLTA MIA3 SSR3 SQSTM1 MEPCE FLOT1 HSPD1 H2BC12 GAS2 KIF12 GAK POM121 ABLIM3 GIGYF2 ATE1 SOD1 TRAPPC12 UQCRC1 HDAC1 BCKDK EIF4ENIF1 U2AF2 PTPRA KIAA0930 GTF3C1 RBM10 ZC3H14 RALGAPA1 MAP1B RAB14 PLCL2 SORD GAB1 F11R GYS1 GAPVD1 NARS1 NUMBL MAP4 ATP8A1 FBXO4 PPFIBP2 ATP11C CHAMP1 MX2 MYOF NUCKS1 ABCG8 UCKL1 PALM2AKAP2 NSFL1C VDAC2 ZNF318 TAPBPL KRIT1 ZC3H13 SIPA1 BCR CLUH VCPIP1 NISCH HNRNPUL2 EXOSC9 TNS3 EARS2 ENPP1 CAP1 TGFB1I1 SART1 STARD3NL SPECC1 SRSF9 CLTC FKBP15 POLA1 CA2 AHCY NCOA2 BBOX1 ADNP DMXL1 CDK12 GLYAT BCOR VPS13C SMARCA4 ENSA ZNF638 TAF6L RBM15 EIF4EBP2 GLUD1 CLMN PHLDB1 SPTBN1 SULT1A2 HSP90AB1 PI4KB ALDH4A1 EPS15 SYNM AHCYL1 PCCA TASOR2 KMO NCOA5 NUMB ATXN2L LSM7 TAF7 PPFIA1 SRSF7 AIDA EIF3G RBM23 H1-4 DAPK1 GFPT1 GTF2F2 TNRC6B KIAA0753 ADH5 NOMO1 STARD10 KIAA1143 ARHGEF6 FDX1 CYP2C18 ARHGDIA CCSAP SORBS2 COG5 ATF7 ABL1 AIFM1 SH3BP2 CGNL1 PTK2B TJP2 ZBTB17 CCDC86 ABCA1 ATG2A PNKP RBBP6 ACIN1 STK25 PGM1 SLTM PSIP1 SH3BP1 CAT TMBIM1 BMP2K TMEM201 BHMT ARHGAP12 LMO7 NCOR2 MYH9 PCM1 FOXP4 PTPN12 ELL2 INTS14 RCN1 HUWE1 PKLR MYO1C EPB41L1 TMEM245 PNN PIP4P1 ABLIM1 USP15 BCL2L2 USP47 EIF3F PRKCB DYNC1LI2 RPS15 NSD1 HDGF PDPK1 MAGED2 CALU CCDC50 PKP2 TOR1AIP1 GPAM TMF1 COPA ICE1 PRPF3 SKIC2 ENOX2 SORCS3 KIF1B GNG10 NAF1 RHBDF2 ARHGAP31 CRELD2 ACAD9 ERMP1 SARDH UBXN2B PRKAR2A SORBS1 TOR1AIP2 OTUD4 USP16 CPNE1 ERGIC3 HAO1 CCT8 HELZ ACADVL SEC22B AKAP13 AMDHD1 USP24 YTHDC1 TNS2 CCNY LEO1 ZC3HC1 GYS2 GSK3B TRRAP SPEN IRAG2 FYN SAP130 ANK1 LATS1 SRF SLC25A13 ITGA4 SRSF11 ZNF281 SCRIB CENPA EIF2B5 TRA2B GPRC5B PRKACA FLNA RNPS1 HBZ AFDN TMEM51 MDC1 PRKDC PRPSAP1 ARG1 TJP1 PPP1R11 RAB11FIP5 TNIP1 NECAP2 JUN ZNF646 SIN3A VIM RRAS ACAP2 MAPK8IP3 UTP18 DAAM2 COX4I1 HP1BP3 CLIP1 SUDS3 RIDA GOLGB1 PRRC2A MAT1A CDK7 ZC3H18 BUD13 KHK ATRX NUP88 GOT2 COBLL1 SRSF5 NCKAP5 HSF1 NOL8 ATP13A3 SPAG9 CTNNB1 LSP1 KMT2A CASC3 ZKSCAN1 FTHL17 MBD1 PSME2 NUCB2 SLMAP EML3 CEP164 AKAP12 LMNA UGGT1 NUP160 NDRG1 DSP SEC24B EPHX1 UGP2 MAT2A FERMT2 OXR1 CCDC18 TPMT ALS2 HELZ2 ZDHHC5 CDC42EP1 CUL9 LSR SEC16A YWHAE SLC4A4 ASS1 LIG4 HCLS1 MTCH2 NOS3 HADHA RICTOR MTMR10 ATP1A1 DENND4A ATN1 FAM110A POU2F3 PDXDC1 CBR1 ZNF592 SOS1 N4BP1 AKAP11 TNS1 SLIRP VAPA EIF2B2 PHIP TAF9 YBX1 SASH1 MIB2 TRA2A ITPKA VIRMA CHDH CAMK2D MARK2 AAAS RBM39 DBNL MORC3 SUB1 KIAA1217 WDR44 AAK1 ARHGEF2 BAP1 LIMD1 EEPD1 LRPAP1 SSB HNRNPU SYNPO2 WBP11 PLEC GIGYF1 ADH1C MAP3K5 NBAS HSD17B4 QDPR CARS1 PPFIBP1 HEXIM1 PLEKHA6 UNC93B1 CAVIN2 SCLY CDK13 CCAR2 PRRC2C PFKFB1 SYN2 MS4A1 ADH4 ARHGEF11 ILKAP VIPAS39 NRBP1 EEF2 UBE2O ACADM TSC2 ZFP91 RNF11 SEC62 TMEM94 USP7 RAF1 PPP1R7 CYP2E1 EXOSC5 ANKRD26 NFIB TFEB RPS6KA3 LMNB2 DLC1 FBL SIPA1L1 GPR34 PALMD CYP2C8 ALDH1A1 IWS1 RPL27 LRPPRC RNPC3 SAV1 GBF1 PML TLN2 NQO1 AGL CALD1 KRI1 PSMF1 DERL1 TRIM21 TNIK CREM CEP170 MAP1S CTNND1 PSMD1 CCDC69 ILF3 RYBP OSBPL3 TRAFD1 MTARC2 PDS5B DYNC1H1 NOSTRIN TKFC RSF1 SLC35H1 ITPR2 STRIP1 TBC1D5 SYNPO PDZK1 ATIC RAD21 KRTCAP3 UBE2M ACOX1 SYNRG RPS6KC1 CD2AP MPRIP PROX1 ACSL1 VAMP3 SRRM1 IFT43 RNF20 AKAP1 CDK14 SON RALGAPA2 SLC39A7 MEN1 AVPR1A NFIA ERO1A SIN3B NCOR1 PALM3 MAOA PHGDH USP10 RBM17 NEK1 ATP10D TECR GTF3C2 CEBPB IRF2BP2 IMMT PAPOLA LRCH1 RAB17 OSBPL8 PAK4 RASAL2 BICD2 DPM1 ERLIN2 APRT UBA1 CDS2 ARMCX3 GNMT USP5 DIDO1 ZCCHC8 SAP30BP TOMM22 GNAS SAMD4A SNTB1 NIPSNAP1 ZNF609 XPO1 GCK DHX16 SUGP2 LCP1 INPP5D RAB25 TPPP ZMYND8 SF3B1 KTN1 CEBPZ LIMA1 ANAPC2 SPTAN1 HACL1 AKR1C1 AKT1S1 BAZ2A ADD2 GPI BCLAF1 RHOC KHSRP MSH6 HNRNPA2B1 ADAR SRSF6 PRP4K RHPN2 JCAD TPM1 SRGAP2 EIF4EBP1 ITPRID2 PHF2 HTATSF1 BNIP3L MYO18A KARS1 NUP153 CNOT12 ZRANB2 LRRFIP1 NHERF1 NUCB1 YAP1 PHB2 TRMT1

Column: 41392_2022_882_MOESM8_ESM.xlsx-Sheet1-Gene_name
Caption: S6 and Supplementary Fig. S2e were differentially expressed in the infected group (Supplementary Table **S7**)  Table S7
Genes (1432): UQCRB ZMYND8 EMSY SNX16 PRELP CAVIN2 ANKFY1 STAB2 ITGAV SNX7 SAMM50 ERMAP AMOTL1 UGP2 PDLIM1 MYL12A DERA GRSF1 PLIN3 MAGI1 PLEKHA6 ACADSB NF2 PCCB SLC44A3 BCO2 SLC12A2 EIF2A SIRPG AP2A2 MRPL19 TLE3 OSBPL8 MT-CO2 PABPC4 GPX5 EEA1 CPT1A UBAP2L NUP58 HSPA13 TDRKH PHB2 NEO1 APAF1 AGL NAA15 AKAP8 ATM STX5 SCLY C1QTNF7 TMOD3 APMAP SEC24D CTBP1 FEN1 ATL2 PLAA CAMSAP2 YAP1 TSC1 PRMT5 TMOD1 PSMD14 RACK1 COL4A4 PECAM1 ANP32B ECHDC1 BAG6 LIG4 STRN4 NUP54 MTSS1 DNM2 ESS2 CIRBP ERAP1 NDUFB4 SMC3 KANK2 ZSWIM8 IPO7 AGK LPGAT1 MAP4 RPS4Y2 PTK2 GLYAT ARPC4 CAPRIN1 LTBP4 RMND1 SLC23A1 BPTF SPARCL1 GNG5 WLS MEPCE TMED2 PPFIBP1 CHID1 SEPSECS S100A9 PTP4A3 ELP2 SCCPDH SSU72 RPL23 AGPAT1 NUP93 DDAH1 ABCB10 MORC3 ABL1 PATL1 ACADS MLYCD PALM3 LAMC2 NUP160 HBB MRPL39 BORCS7 MRPL47 LRRC41 IK NAP1L4 AKAP9 RPL9 RAI14 IDH3B AAK1 HAO1 MRPL37 GFUS LMNA ABCG1 IFIT2 SFXN2 STK38 DNAJB2 COPS8 EEPD1 NUDC SNX2 WDR82 TUT7 TACC2 RNH1 PTPN9 BTF3L4 SLC25A11 CUL4B UBXN1 LARS1 CCDC102A LRRFIP1 KDSR GOT2 ADAM10 SPATA18 NT5DC1 CTSD OTC BECN1 KARS1 CELF1 PSMD5 RBM4 ELP5 SLC25A6 F11R SYNRG OSTM1 GANAB OPA1 CDC42BPA NDUFAF7 DLG5 HEATR5B CLIC1 PRPF8 HNRNPA2B1 SLC27A6 DDB1 ENOSF1 IFIT3 SEC23A RPTOR MAB21L4 HERC4 TAF4 RXRA CPQ NECTIN3 DCAKD GNPDA1 EFNB2 HADHB RCC2 SERPINA10 CDC5L LGALS8 SF3A1 MAN2A1 OCRL CDC34 PSMD4 CDH5 HAO2 ARVCF CLTC UAP1 TMEM43 CFL1 POLR2B RTN1 MACROH2A1 TAGLN2 MOGS GNAS NAALAD2 IFRD1 MAP1B GLOD4 MAN1A1 PHF12 RAB11FIP2 TNS2 RIDA AP3S1 RPS11 EIF3L ESPN MTREX ASAP1 DHRS7 CLASP1 CMBL GNPAT APBB2 CD63 AQR PRX RNF31 BCAP31 ACOT2 MAT2A MEGF8 SYAP1 ACIN1 RBM19 RILPL1 TEX2 NECTIN1 CARHSP1 PTGR3 EXOG CTTN CYB5R3 CLYBL MTCH2 CFLAR PC ANXA1 OCIAD1 CCAR1 DUSP23 AKR7A3 PCDH1 SORBS3 MCRIP2 FBN1 ARFIP1 TMPRSS6 SEPTIN9 GCLC IFIT5 COLEC11 RAB11FIP5 TOM1L2 ITGA6 AZI2 STRN3 MCCC2 AIFM2 KMO VIRMA MTERF3 BCAR1 UBE2H LNPK GAB1 UBA6 PPIL4 ARFRP1 SDHC UFSP2 PPP6C RAB11B KCNAB2 DSG2 PARL FAM167A LAMTOR5 IFIT1 CLU S100P CD151 OSBPL6 STXBP2 SEC14L1 TANC1 ANP32E TPD52 CUX1 GATAD2A MYPN PCCA ABLIM1 PRRC2C SNX17 GET3 WDR45B TMEM135 CIZ1 DDX6 RDH14 MYOF PRR5L ARHGAP12 UIMC1 PTRH2 DARS2 TFAP4 PPP2R5D UBAC1 ADARB1 DCC SUCLG1 NDUFS1 SAP30BP BCAM PARP3 ITGB3 CARD19 INTS3 SH3GL1 DDX60 TTC1 IARS2 CHMP4C PTK7 PITHD1 RBBP5 SERPINA6 SLC8A1 COL5A2 MACROD2 SON LAMB3 PLXND1 HMCN1 TCEA1 LTBP2 CAST MAGI3 CYP2E1 PLA2G4A SNX9 SPATA20 CFB SAFB2 PIGT THRAP3 SNRPA1 MAK16 ATP6V1H AFDN HAUS5 SUPT6H ARMH3 TPM3 PNN RRBP1 ERC1 HEATR5A ARL1 CHRD MPDZ GPI GRIPAP1 USP34 FNBP1 FKBP11 ATP9A TBCB GOLGA5 ZNF687 RANBP1 GCKR ABCD3 ANXA9 SMAD2 ITPR2 MYH10 SNRNP40 PPFIA1 ALDH5A1 NUP205 ABLIM2 SHOC2 KMT2A CERS2 PRKDC WWC2 HSDL2 SIN3A FTHL17 GGA1 KIF21A PLEC POLR1C DDOST UPF1 FECH MMP2 RASL12 DPH1 CYLD VIL1 ENTPD6 GC BRD8 PYCR3 EVPL DHX16 EIF4G2 VILL NDRG3 MTCH1 MAP3K20 NUMB PTPMT1 RBM17 GART TMPO KIAA1217 PCYOX1L RAP2A SERPINB8 TBC1D15 FARS2 CETN2 PGM3 PROX1 HACL2 STAT2 TRAPPC11 GUSB FBXO4 DDX47 SOD3 ARHGEF11 GLRX3 NOP2 PIK3CG UQCRC2 IL4I1 ACP6 TIPE1 PUS1 SPCS2 MTDH GJA9 CERT1 NSMAF PTP4A2 TRMU LIMS1 HMGB1 HYCC1 COL4A2 PDK1 FARSB RNMT MIA3 COPB1 APOE GYS2 RINT1 RETREG3 BOP1 SOWAHB SCAMP3 NFASC MRPL24 PHIP TP53BP1 SUPV3L1 POR YTHDC1 ZNF638 PHLDB2 SAE1 CNOT12 PYM1 MTX3 ANK2 LARP1 GOLGB1 EWSR1 RNF25 MAVS PDLIM2 SWAP70 GRN TRAP1 RBM47 WDR45 GOLGA2 PABPC3 RAB1A VSNL1 EPS15L1 STARD10 BABAM1 MAOA GTF2H4 NDUFA11 OAS2 APOBR ATP6V1A UBAP2 ARPC5L CRAT CAV1 METTL3 DIDO1 SFXN1 UBQLN1 DBNL NID1 SLTM ACY1 NADK2 FLNA NHERF1 IARS1 CAP1 PLXNA1 CHAMP1 UBQLN2 LRRC1 STRIP1 CPSF4 PON2 COL6A2 PBXIP1 PALMD RPAP3 ZEB2 ENAH NIPSNAP3B RALGAPB MYO1C CEP170B AATF FKBP2 RENBP ATP6V0A1 PIK3C2A NIPSNAP1 NDRG2 TERF2 RBBP4 GSN TOM1 UQCRFS1 FLRT3 PCDH17 DDX41 MTR CD40 ADAM17 AHCYL1 TJP3 KIF1A MSRB3 RPL27 TPST2 RNF126 LRRFIP2 CUTC EIF2B1 TOR1AIP1 DPYSL3 SETD3 ERBIN SLC25A16 GAS2 DCTN2 FMO3 TANC2 MRGBP SLC25A13 OSTC GLUL SH3BGRL RAB43 MRPS33 LETMD1 PPP3CC MYD88 DHX30 VPS25 PDIA3 CNTN1 NDST1 KIFAP3 ZC3H11A BLMH RAB8B TOM1L1 ADI1 DPY30 CNOT3 KIF3B MRPS23 RB1 DPP9 ITGA3 UQCC1 GATAD2B EPB41L2 ZFYVE1 ASAH1 MCCC1 UQCRC1 NNT AP2A1 UBXN4 HELZ2 ARFGAP2 PDCD5 BST1 EMC3 TMT1B PGAM5 MVK CFD POLR2D RPS9 TCAF2 PPIP5K2 SNAP23 PODN ICAM4 APOA1 TRAPPC6B PUS7 BCKDK SH3KBP1 AIFM1 TXN2 MAN2C1 ANO6 NUMA1 RAB7A ATG2A CBR4 NUP214 RHEB SAP130 PPP3R1 ATP1B1 LRP1 ALDH4A1 MLEC MCMBP AP3B1 HNRNPU NUDT12 SYPL1 ZBTB20 TMEM100 STAMBP EIF3G RTN4 AKAP8L DTD1 FLT4 RTN4IP1 ACTR1B MX1 RPA2 CLUH LUC7L2 ZMYM4 HOMER3 HMGB3 HTRA2 MINDY3 EIF3J MLKL ANXA11 FMO4 CPNE3 RPL4 LRRC59 DIS3L2 MAGT1 COPS5 TARS1 STAM2 AGO2 STEAP3 CUL3 HCLS1 RNF114 CTBS DAZAP1 DNAJA2 RBM10 FGFR1OP2 DAAM2 DRG2 HECA MRPL15 RNF20 HP GJA1 PLOD1 EXOSC2 HSD17B10 ITLN1 VLDLR NGRN PKN3 MYO18A NUCB1 DIS3 RHOG RAD21 ZHX1 FKBP15 SART1 PATJ TRMT2A CDK13 RAB29 NCALD SPTAN1 MFF ASXL2 NDUFV1 IPO11 ANKS1A B3GNT2 SASH1 PHLDB1 BHMT2 TOMM22 GPCPD1 RCOR1 PON3 NPNT SPRYD7 EMD EPS15 LYPLA1 ADD2 CPT2 MAP1A LYRM1 LIN7C VIPR1 CNRIP1 STXBP1 CD44 ACD SUN2 NUFIP2 MTTP SENP7 AMT DEK MECP2 SF3A3 TBC1D1 STX12 CUL4A INPPL1 AGAP1 ACTR3 MTFR1 AZGP1 CDH1 EFEMP1 RNF213 TIMM23 ADD1 PTPN12 MDH2 NENF MRPL21 IFIH1 GHITM EEF2K GOLGA1 SNTB2 ERLIN2 AKAP13 EMC1 ACSS3 LDAH ACTR2 RETSAT HMGCS2 SORBS1 NEIL2 RAB1B PSMD12 VPS35L E2F4 ARFGAP3 COMMD4 ACAD8 ADPGK DOCK7 SLC27A2 PFKP PNPLA6 PSAP ERBB2 ALG5 HERC1 MAP4K4 FGFR2 QPCTL FKBP5 RAB18 UCHL3 ACAD9 VDAC2 NCOA1 SNX8 EPN2 NCLN PDK4 GNAI2 KIN UGGT1 FMO5 SLC25A18 YARS2 RAP1A AKAP12 RPS7 CIAO2B CNIH4 SAA4 SDHA SPEN RBBP6 TBL2 MAP2 SLC44A1 ATP11C FBXO7 HAL HSPG2 CGNL1 LIMA1 MYADM WDR33 UCK1 IRAK4 SMYD5 PSIP1 VBP1 GIPC3 NAE1 NDUFS7 PPIC LRRC57 NCKAP1 NDUFA7 RPRD1A CNTN6 CHDH CARS2 PDIA5 ESYT1 MTG1 FYB1 URI1 POGLUT1 ACAP1 MTX2 HADH TCN2 UBE3A CYFIP1 TNC ELMO1 COX6B1 MYBBP1A EIF2S1 LOXL3 TRMT1L ITFG1 LUM HSPA4 HPCAL1 EPB41L4A TMT1A ILF3 NOTCH2 EMILIN2 TP53BP2 MATR3 GFM1 FARP1 WASHC5 SERPINB6 PSME1 ABHD16A UBL4A PPP2R5C RAB17 ARFGAP1 ELAVL1 CD2AP DBT PURB CNPY4 EED PHLPP1 MTMR12 UBLCP1 GCC2 CYP4A22 CLPTM1 TUFM MTM1 CCDC47 NUMBL ACADM NPEPPS MIA2 DDX17 RPUSD3 CYRIA H2BC26 ARHGAP25 C6 THSD1 CMPK2 NRP1 ATP6V0D1 SSR1 VPS11 MTA1 CACNA2D1 SLC25A21 PCNA RDX LRPAP1 DECR1 SAR1B PDP1 HEXIM2 CLIP1 GNA13 VAC14 NUDT21 WDR44 DNM1L NAA50 RAB23 BICRAL CYP4B1 GUCY1A1 DPP4 STRBP WARS1 POMGNT2 MLX AP1M1 VARS1 USP3 MX2 RFC3 TBL1XR1 SF3B2 HIPK1 RPS14 ROBO1 CDK18 TDRD7 EIF3E WDR75 PLEKHA2 PARP14 RPS6KA1 FIP1L1 KLC2 NUP50 TRPM7 MTMR14 PPIH BUB3 SLC37A4 HRG EIF4B MYO1D THUMPD3 PALM2AKAP2 RDH11 CDV3 GLYATL1 CNN3 TRRAP CYP27A1 BGN DAG1 N4BP2 CYP2C8 NT5E GOSR1 NPEPL1 COQ6 CYP2C18 PLG PPP1R9B MIGA2 AP1B1 NSFL1C LAP3 VPS33A PPP1R12C CDC123 PCID2 EPN1 PKP4 RHOT1 TPM4 PLEKHF1 CDH13 LMNB2 RHOT2 DHX38 CELF2 VPS52 PRMT1 TM9SF4 LZIC LIMD1 SURF4 GFPT1 PFDN2 CSTB ITGA8 ABCF1 TUBGCP2 SSR4 G6PD YWHAB UBE2L3 RBM45 RMC1 SARDH LYPLA2 EMILIN1 CCDC50 EPG5 PEF1 EXOC2 TMEM245 PHRF1 GID8 HNRNPH3 LEMD3 SFRP1 VIM GLUD1 RAB2A TFG CSE1L CRIP2 ITPA UQCC2 COL6A3 TBK1 PODXL MED8 CHMP5 RSF1 RPL32 CAVIN1 ZNF384 SH3GLB2 PXMP2 DPYSL2 AIP ACSL1 CYP4F3 HCFC1R1 MCAT DENND4A PRPF19 CCT4 TOR1B TPI1 ARHGAP21 CSDE1 HSD17B6 ATP1B3 WDFY1 RBKS ELP3 TOX4 YBX1 CRTAC1 PEA15 DNAJC13 RAE1 STAT3 CLMN IRGQ SURF2 XPO5 KTN1 TRIP4 COG5 SURF1 RPRD2 PAPSS1 NLRX1 THTPA EEFSEC DLG1 RNF123 TRAM1 MSN TRIM21 TUBB UBE2R2 CDIPT SMARCA1 SPECC1L ETFDH FETUB CSNK1G3 MT-ND3 RPL7A UBE2A MYH9 MOXD1 SCRIB PLD2 INPP4A GGCX SLFN13 LMAN1 EIF1 SLCO2B1 ATG3 ATP5F1A DAB2 COL14A1 SELENOO CRELD2 LMO7 EIF4ENIF1 PREB CEP170 RAB3GAP1 SUB1 ARHGAP6 GDE1 BRK1 ATP5F1C GMPPA RIGI STAT1 QTRT1 EIF4EBP1 SMARCC2 ADK HSD17B11 CCDC86 CC2D1A C8A SERPINA5 TEP1 SNRNP200 MASP1 ACADVL LPL PITRM1 CTDSPL2 VWA8 COG3 ASIC3 TMEM63B TMTC3 PAWR CHMP2B MYO9A MRPL2 PNPT1 TATDN1 UMPS PAF1 SEC61A1 NR1H2 PCBP1 DNAAF10 MAOB CA1 LTF AP3D1 TJP2 ERGIC1 RCN1 SF1 EPRS1 STAM TNS1 PDZK1 TFIP11 NDOR1 PEX16 ADAR NUDT9 CASK UVRAG BHMT ALDH3A2 SLC44A2 EPB41L5 SRP54 TMEM70 PRKCSH AKT2 SFPQ NDUFAF3 VAPB ERCC2 SF3B1 SEMA3C YES1 H6PD HSD11B1 RUVBL2 MED4 APOC1 DOCK1 AKR1C4 SEC23B HTATIP2 EPHX1 SLC27A1 KHSRP SEC24B PMPCB COPA NMT2 FLAD1 MGME1 MTUS1 TBCE PTEN MTARC2 LIMCH1 SAR1A TMF1 SND1 CSPG4 MEF2D CHMP4B BCLAF1 GBA1 PCBD1 RBM27 SLC33A1 GIGYF1 DPM1 SLC25A1 HECTD3 CDC42EP1 QRICH1 OPLAH YLPM1 TMED9 AIMP2 PPP6R3 PLXDC1 MRM2 POLR2C ATP6AP2 SPECC1 SERPIND1 RBFOX2 ACVRL1 DNAJC5 FARP2 UBTD2 ALG6 UBR4 TWF1 MAPRE2 CDC42EP4 PIK3IP1 PEX5 GGPS1 GGT1 PISD SEC11A SRCIN1 GATB G3BP1 TTC38 CRYZ SCEL KIRREL1 THNSL1 FYCO1 ATIC PCK2 DST CD14 PIN1 KYAT3 APBB1IP AFAP1L2 ATXN2L ICAM1 RBM42 NRDC BRPF1 KRTCAP2 BACE2 LTBP1 MPHOSPH10 FNBP1L EIF3M ENPP6 NCOR2 UBA7 SLC25A22 POLG2 STX10 ZDHHC6 DYNC1H1 C9 ACSM5 SLC27A5 FLOT2 FNDC3B GGACT SUN1 RABEP1 ARHGEF17 RARRES2 RABGGTA ACBD5 LASP1 LDHA TMEM33 LANCL1 RBM12 MPRIP RGS10 SLC25A3 IGFBP4 ZNF830 IDE SDK2 MRPL13 OXSM AMOT EPB41 HSPA12B LIMK2 DARS1 DCP1A CYP7B1 PRR14 PTER UBE2L6 ZNF326 ZC3H13 ESAM HOMER1 SYNPO WASF2 USP7 RNASET2 ARF6 CALD1 LYRM7 SFSWAP MACO1 MADD HAGH CHTOP SCAF11 LETM1 LIMS2 IGFBP3 MANEA GLYR1 LRG1 SCAMP1 ATP11B DCTN4 DFFA CNP COL1A1 SEC63 SLC25A20 TYSND1 PTGS1 GABARAPL2 SNAPIN FBXW8 HNRNPK
